Gene lists read by software from the paper's tables and supplementary files (Rummagene). Names were converted to human gene symbols, whatever the organism studied; row order is not kept.

Genes (1526): A2M ABCA7 ABCB6 ABCC4 ABCC5 ABCF3 ABCG1 ABHD1 ABHD11 ACAD10 ACBD4 ACOD1 ACRBP ACSL1 ACSM4 ACSS1 ACTR3C ACY1 ADAM23 ADAM8 ADAMDEC1 ADAMTS1 ADAMTS3 ADAR ADARB1 ADCY3 ADGRE1 ADGRG1 ADGRG5 ADGRG6 ADGRL1 ADM ADRA2A ADRB1 AFDN AFG2A AGMAT AGO2 AGTRAP AHNAK AHSP AIF1 AK1 AK9 AKAP12 ALAS1 ALCAM ALOX12 ALOX12B ALOX5AP AMPD2 AMZ2 ANAPC13 ANAPC16 ANKLE1 ANKRD22 ANKRD24 ANKRD33 ANKRD45 ANKRD9 ANPEP ANTXR2 ANXA5 AOAH AP1M1 APBB1IP APEH APEX1 APLNR APOBEC3A APOBEC3B APOBEC3D APOC1 AQP10 AQP3 AQP6 ARF4 ARFGEF2 ARHGAP20 ARHGAP21 ARID3A ARL4C ARL5C ARRB1 ARRDC1 ART4 ART5 ASAP1 ASCL2 ASF1B ASIC4 ASL ATG4D ATP13A2 ATP2A2 ATP2A3 ATP2B4 ATP5F1D ATP5MC1 ATP9A AVP AZIN2 BAALC BACE2 BAHCC1 BAIAP2 BAIAP2L1 BBIP1 BCAT1 BCL2A1 BCL3 BCL6B BCL7B BCL9L BCR BHLHE40 BICRA BLK BLNK BMAL2 BMP2 BNIP1 BOLA3 BRAP BRD2 BRD3 BRD3OS BRF1 BTLA C11orf24 C15orf40 C19orf44 C1GALT1 C1orf115 C1orf74 C1orf87 C2orf68 C3orf80 C7orf25 C7orf57 C8orf82 CA1 CA2 CABIN1 CABP5 CACNA1D CACNA1H CACNG6 CAMP CAPN1 CAPN11 CARD10 CARD11 CARD19 CARD9 CARMIL1 CARNS1 CARS1 CASP1 CASP4 CASP7 CASS4 CASTOR1 CAT CAVIN2 CBFA2T3 CBX6 CBX8 CCDC102A CCDC112 CCDC171 CCDC181 CCDC187 CCDC43 CCDC88B CCDC91 CCL25 CCL3 CCL3L3 CCL4 CCL4L2 CCND1 CCNDBP1 CCR1 CCR2 CCR4 CCR5 CCR7 CCSAP CCT4 CCT6B CD101 CD163 CD177 CD1D CD248 CD27 CD28 CD300C CD300LB CD300LD CD300LF CD320 CD38 CD59 CD68 CD69 CD79B CD80 CD83 CD84 CD93 CDC42BPA CDC42BPB CDC42EP2 CDCA7L CDCA8 CDH1 CDH17 CDH2 CDH7 CDK17 CDK5 CDK5R1 CDK9 CEACAM21 CEACAM3 CEACAM4 CEBPA CEBPB CEBPE CEL CELA2A CEMIP CENPV CEP70 CEP97 CES1 CFAP45 CFAP58 CFAP97D1 CFD CHCHD6 CHD4 CHD6 CHD7 CHI3L1 CHIC2 CHID1 CHKA CHL1 CHMP4B CHPF2 CHRAC1 CHRNA6 CHST15 CHST2 CHURC1-FNTB CIART CIMAP3 CIMIP4 CIRBP CKS1B CLCN1 CLDN6 CLEC4A CLEC4C CLEC4G CLEC6A CLEC7A CLIC3 CLIP2 CLN8 CLNK CLP1 CLUL1 CMKLR1 CMTM5 CMTR1 CNKSR3 CNMD CNN3 CNNM1 CNOT3 CNR2 CNRIP1 COL16A1 COL18A1 COL24A1 COL5A1 COL6A5 COLGALT2 COMMD7 COPS7B CORO1A CPA3 CPLANE2 CPXM1 CRCP CREB3L3 CREB5 CRELD2 CSF1 CSF1R CSF3R CSGALNACT2 CSTA CSTF1 CTBP1 CTCFL CTDSP1 CTNND1 CTRB1 CTSG CTSL CTU2 CXADR CXCL14 CXCL3 CXCR4 CYB561 CYB5D1 CYB5R4 CYB5R5 CYGB CYP4F11 CYP4F12 CYP4F2 CYSLTR2 DCAF15 DCTD DDHD2 DDIT4 DDX39A DDX42 DENND1A DENND2D DENND4B DENND5A DEPP1 DERL3 DGAT1 DGKE DGKG DHCR24 DHDDS DHRS11 DHRS4 DIPK1B DIRAS1 DMRT2 DNAH1 DNAH17 DNAJB2 DNAJB8 DNAJC1 DNAJC27 DNASE1L3 DOCK1 DOLPP1 DPEP2 DPM2 DQX1 DRC1 DRC11L DRC7 DSG2 DTNBP1 DTYMK DUS3L DUSP16 DUSP2 DUSP28 DUSP5 DUSP6 DYNLT2B E2F1 ECE1 ECE2 ECHDC3 EDDM3B EDEM1 EEFSEC EFCAB12 EFNB2 EGFL7 EHBP1L1 EHD2 EIF3I ELK3 ELN ELOB ELOVL6 EMC10 EMC3 EMC6 EMID1 EMILIN2 EML1 EML5 ENDOD1 ENDOG ENKUR ENO4 ENOPH1 ENPP5 ENTPD5 ENTPD6 ENTPD7 ENTREP1 ENTREP2 EPB42 EPHA1 EPHB4 EPHX3 EPOR EPPK1 ERCC3 ERFE ESAM ESPNL ESYT2 ETS2 ETV3 EVL EXOC3L4 EXTL1 F13A1 F3 FAAP20 FAM111A FAM111B FAM171A1 FAM171B FAM216A FAM220A FAM3D FAM53A FAM76A FAM78A FAM89A FAS FAT4 FBLN2 FBRSL1 FBXO27 FBXW11 FCAMR FCER1A FCGR2A FCMR FCN1 FCRLA FECH FER FGD2 FGD4 FGF21 FGFR2 FGFR3 FHAD1 FHDC1 FHIP1A FIBP FKBP2 FKBP5 FKBPL FLI1 FLT1 FLT3 FMN1 FNBP1L FOLR3 FOSL2 FOXI2 FOXJ2 FOXK1 FOXO3 FOXP1 FPR1 FPR2 FRAT1 FRMPD1 FRRS1 FUOM FUT7 FXYD2 FYB1 FYCO1 FYTTD1 FZD5 FZD6 FZD7 GADD45G GALNS GALNT3 GAPT GAR1 GAREM2 GARIN2 GAS2L1 GBP4 GBP5 GCC1 GCSAM GDF10 GDF2 GFI1 GHRL GIMAP8 GIPC1 GLI3 GLIPR1 GMPR GNA11 GNB5 GNG12 GNLY GOLGA4 GORASP1 GP1BB GP9 GPAT3 GPBAR1 GPR146 GPR148 GPR155 GPR157 GPR158 GPR15LG GPR84 GPR87 GPR88 GPRIN3 GPSM1 GPT2 GRAMD2B GRAMD4 GRK1 GRPEL2 GSE1 GSG1 GSN GSTZ1 GTPBP2 GUCY1B1 GUCY2D GUK1 GYPB GYPC GZMA H1-10 H1-5 H2AZ2 H2BC26 H3-3B H6PD HAAO HACD4 HAL HARS2 HBP1 HBS1L HCAR2 HCAR3 HCK HCRTR1 HDAC7 HDDC3 HDHD3 HEMK2 HERC1 HES1 HGF HINT3 HK2 HLA-DOA HLA-DQB1 HLA-DRB5 HLF HLX HMBS HMHB1 HNRNPLL HOXB2 HOXB9 HP HPN HPSE HS3ST3B1 HSBP1 HSPB1 HTRA2 HYI IBA57 ICAM2 ICAM4 ICAM5 ID2 ID4 IER5 IFITM10 IFITM3 IFNA14 IFNGR2 IFNLR1 IFT52 IFT56 IFT81 IGF2R IGFLR1 IGLL1 IGSF6 IGSF9 IL10 IL10RB IL12RB1 IL12RB2 IL15 IL15RA IL18R1 IL18RAP IL1R2 IL1RAP IL21R IL2RA IL2RB IL40 IL6 IL7 ILF3 ILKAP ING4 INHBA INTS1 IQSEC1 IRF2BPL IRF8 IRGM ISCA1 ISCA2 ISG20 ISLR2 ISY1 ISYNA1 ITGA2B ITGAE ITGAL ITGAX ITGB1 ITLN1 ITPR2 IVNS1ABP IZUMO4 JAK2 JAK3 JAML JDP2 JMJD6 JSRP1 KAT2B KATNA1 KBTBD12 KBTBD13 KCNA2 KCNA5 KCNK1 KCNK5 KCNN3 KCNQ1 KCNRG KCTD11 KCTD12 KCTD15 KCTD17 KCTD20 KCTD7 KDF1 KHNYN KIF17 KIF7 KLF10 KLF11 KLF3 KLF7 KLHL14 KLHL20 KLHL33 KMT5B KPNA6 KRI1 KRT1 KRT3 KRT77 KRTAP10-6 KRTAP29-1 KRTAP5-10 KSR1 LAG3 LAMA1 LAMC3 LBHD1 LCE3A LCN15 LCN6 LENG9 LEP LFNG LGALS1 LGALS3 LGMN LILRA1 LILRA4 LILRA5 LILRB2 LILRB4 LIMA1 LIMD1 LIPN LLGL2 LMBR1 LMCD1 LMO2 LONRF1 LPAR5 LPO LRCH3 LRCH4 LRG1 LRIG1 LRP6 LRRC24 LRRC25 LRRC32 LRRC7 LRRFIP1 LSP1 LSR LST1 LTO1 LY6E LY75 LY86 LY9 LYVE1 LYZ LZTS1 LZTS3 MACC1 MACROH2A1 MAGI3 MAN2A2 MAP1LC3B2 MAP3K2 MAP3K6 MAP3K7CL MAP3K9 MAP9 MAPK8IP3 MAPKAPK3 MAPRE3 MARCKSL1 MARCO MCEMP1 MDGA1 MED24 MEF2A MEF2D MELTF MEPCE METTL27 METTL6 MEX3B MFAP4 MFF MFSD2B MGST1 MILR1 MIMS2 MINK1 MINPP1 MISP3 MKNK2 MLC1 MLEC MLXIPL MLYCD MMP19 MMP23B MMP8 MN1 MNDA MOB1B MOSPD3 MPEG1 MPO MPPED2 MPST MRAP2 MRGPRE MRM1 MRPL38 MRPL55 MRPL58 MRPS23 MS4A1 MS4A14 MS4A15 MS4A3 MS4A6A MS4A8 MSANTD1 MSC MSRB3 MT1M MTCH1 MTG1 MTIF2 MTMR11 MTRF1L MTSS1 MTX1 MUL1 MX2 MYBPH MYCBP2 MYCN MYEOV MYG1 MYH10 MYH7 MYLK4 MYO1C MYO1F MYO1G MYO1H MYO5C MZB1 N4BP2 NABP2 NAGK NANOS1 NAPEPLD NAPRT NAT10 NBAS NBPF1 NBPF3 NBR1 NCAM2 NCF2 NCF4 NCLN NCOA4 NCOR2 NCR2 NDEL1 NDFIP1 NDUFA3 NDUFB9 NDUFS2 NDUFV3 NECTIN1 NECTIN2 NEDD9 NEFH NEGR1 NEK6 NEK8 NENF NFATC1 NFATC2 NFE2L3 NHERF1 NIBAN3 NID1 NKAIN1 NKD1 NKD2 NKG7 NKX2-3 NKX3-1 NLRP12 NLRP3 NOG NOTCH4 NPC1L1 NPC2 NPPC NPTX2 NQO1 NQO2 NR0B2 NR1H2 NR3C1 NRARP NRGN NRN1 NSRP1 NSUN5 NSUN7 NT5C2 NTMT1 NUBPL NUGGC NUMBL NUP160 NUP210L OAF OAT OCSTAMP OPRL1 OPTN OR10T2 OR10V1 OR2B11 OR2C3 OR6P1 OR6S1 OSM OTULINL OVCA2 OXER1 OXT P2RY1 PALD1 PALM3 PANK3 PAPOLB PAX5 PBXIP1 PCDH12 PCDH9 PCED1B PCK1 PDCD1LG2 PDE4C PDE6B PDE9A PDLIM1 PDP1 PDXK PDZD2 PDZD8 PEAR1 PECAM1 PELI3 PEMT PER3 PES1 PEX5 PFDN2 PGAP6 PHC1 PHF23 PHRF1 PHTF1 PHYHIP PIGV PIK3AP1 PIK3R1 PIK3R3 PIP5K1B PIP5KL1 PITHD1 PITPNA PKD1L3 PLAAT5 PLAC8 PLAU PLBD2 PLD1 PLD4 PLEK PLEKHF1 PLEKHG4B PLEKHG6 PLEKHO1 PLK2 PLPP4 PLPP7 PLPPR3 PLXNC1 PNLDC1 POGK POGLUT1 POLR2E POU2F2 PPAN PPCDC PPIA PPIL1 PPM1M PPOX PPP1R14B PPP1R14C PPP1R16B PPP1R7 PPP2CA PPP5C PRCD PRDM1 PRDM12 PRDM16 PRDM8 PRIM1 PRKCZ PRKD2 PRKG2 PRND PROC PRR5 PRSS57 PSAP PSEN2 PSMB9 PSME1 PSMG1 PTCRA PTGDS PTGER4 PTGS1 PTK2 PTMA PTPA PTPN4 PTPN6 PTPRF PTPRM PURA PURB PURG PWWP2A PXDC1 PXDN PYM1 QPCT QPRT QTMAN QTRT2 RAB11FIP1 RAB17 RAB18 RAB27B RAB3A RAB3IL1 RAB44 RAB4A RABAC1 RABGGTA RAC2 RAD54L RAE1 RALGDS RALGPS1 RANBP9 RAP1GAP RARA RASD1 RASGEF1B RASGRP2 RASIP1 RASSF8 RBL2 RBM38 RBM47 RBPMS2 RCCD1 RD3 RD3L REEP5 RELT REN REPIN1 RFPL2 RFTN1 RFX1 RFX8 RGS1 RHAG RHBDD2 RHBDD3 RHBG RHEBL1 RHO RHOQ RHOT1 RHPN1 RIC1 RIN2 RIPK4 RIPOR3 RNASE1 RNASE10 RNASE13 RNASE2 RNASE3 RNASE6 RNASEH2B RNF114 RNF123 RNF130 RNF145 RNF2 RNF215 RNF24 RNF7 RNF8 RNH1 RNPEPL1 RPF2 RPL10A RPL18A RPP21 RPS3A RREB1 RRM2 RRP1B RTN4 RTP4 RUNX3 RYR3 S100A11 S100A12 S100A8 S100A9 S100Z S1PR3 SAMD1 SAMHD1 SAP130 SAXO5 SAXO6 SBK3 SCAMP5 SCARB1 SCFD1 SCIMP SCMH1 SCNN1A SCRIB SCRT1 SCT SCYL1 SDE2 SDHAF3 SDSL SEC14L1 SEC14L2 SEC14L4 SELL SELPLG SEMA3C SEPTIN5 SERHL2 SERPINA1 SERPINB6 SETBP1 SFRP5 SFTPA1 SFXN3 SGCA SGIP1 SGMS2 SH2D3A SH2D3C SH3BGRL2 SH3GL3 SIGLEC10 SIGLEC12 SIGLEC15 SIGLEC8 SIGLEC9 SIRPB1 SIRPB2 SIX5 SKAP1 SKI SLAMF7 SLBP SLC12A7 SLC12A9 SLC14A1 SLC15A3 SLC16A11 SLC16A14 SLC16A6 SLC17A9 SLC18A2 SLC22A11 SLC22A16 SLC22A23 SLC22A31 SLC22A4 SLC25A15 SLC25A19 SLC25A33 SLC25A35 SLC25A39 SLC2A14 SLC2A3 SLC2A4 SLC31A1 SLC34A2 SLC37A1 SLC38A8 SLC39A10 SLC39A3 SLC39A4 SLC41A1 SLC45A4 SLC4A1 SLC5A2 SLC67A1 SLC6A2 SLC75A1 SLC9A1 SLCO3A1 SLCO4A1 SMAD1 SMAD7 SMARCD2 SMIM1 SMIM35 SMOX SMPD1 SMYD5 SNAI1 SNAI2 SNAPC2 SNRNP200 SNX11 SNX21 SNX22 SNX25 SORBS1 SOX1 SOX12 SPATA2L SPATC1L SPATS1 SPDYC SPECC1 SPINK2 SPNS3 SPOCK1 SPOCK2 SPON1 SPR SPRED2 SPTB SPTBN4 SQSTM1 SRD5A3 SREBF2 SRR SRSF10 SRXN1 SS18L1 SSBP4 SSH3 SSPN SSTR3 ST6GAL2 ST6GALNAC1 ST6GALNAC4 STARD13 STAT5B STC1 STEAP3 STK17B STKLD1 STOM STOX2 STRBP STX12 STX1A STX3 STX7 SUCLG2 SUCNR1 SUSD3 SVIL SWAP70 SYCN SYDE2 SYNDIG1 SYNGR1 SYNJ2 SYT5 TADA2B TAF1B TAL1 TAMALIN TANK TAPBP TAS2R39 TASOR2 TBATA TBC1D1 TBC1D10A TBCEL TBKBP1 TCF15 TCF7L2 TDRD10 TEKT1 TENT5B TERT TFB1M TFR2 TGOLN2 TGS1 THBD THEMIS2 THOC6 TIFAB TIGD5 TIMM10 TINAGL1 TLCD5 TLE2 TLE3 TLE5 TLL1 TLR4 TLR6 TLR9 TMC4 TMC6 TMC8 TMCO2 TMEM108 TMEM131L TMEM144 TMEM150A TMEM163 TMEM18 TMEM183A TMEM200A TMEM200B TMEM248 TMEM273 TMEM51 TMEM71 TMEM72 TMEM79 TMOD1 TMPRSS13 TMPRSS3 TNFAIP3 TNFRSF13C TNFRSF14 TNFRSF18 TNFRSF1B TNFRSF4 TNFSF10 TNFSF11 TNFSF13 TNFSF15 TNFSF8 TNFSF9 TNIP1 TNRC6C TOPORS TP53BP2 TP53RK TP53TG5 TRAF3IP2 TRAF5 TRAPPC10 TREM1 TREML2 TREML4 TRIB2 TRIM14 TRIM15 TRIM39-RPP21 TRIM58 TRIM63 TRIM67 TRMO TRMT112 TRPV2 TSEN2 TSEN34 TSGA13 TSHZ3 TSPAN18 TSPAN3 TSPO TSPOAP1 TTC28 TTL TTLL10 TTLL11 TTLL7 TTYH2 TUBB1 TUBB2A TUBB6 TXLNB TYK2 TYMP TYW1 UBASH3A UBC UBE2E2 UBE2Q1 UBTF UBXN10 UBXN4 UCHL1 UCN2 UCP3 UGGT1 ULK3 UMODL1 UNC13A UNC45A UNC5C UNK UPF2 USF1 USF2 USP12 USP21 USP6NL UVRAG VAV2 VAV3 VEGFA VIM VIPR2 VMAC VNN2 VPREB1 VPS37D VSIR VSTM1 VSTM5 VWCE VWF WASF3 WDFY4 WDR48 WDR49 WEE1 WFDC10A WFS1 WHAMM WIZ WNK1 WNT10B WNT7A WNT7B XAF1 XBP1 XPA XPNPEP3 YARS1 YES1 YOD1 YPEL4 YWHAZ YY1 ZBP1 ZBTB16 ZBTB2 ZBTB21 ZBTB42 ZBTB7A ZBTB7B ZC3H6 ZDHHC20 ZEB1 ZFAND4 ZFP36L1 ZFP90 ZHX2 ZMIZ1 ZMYM5 ZNF101 ZNF141 ZNF165 ZNF175 ZNF195 ZNF207 ZNF217 ZNF239 ZNF287 ZNF316 ZNF322 ZNF366 ZNF414 ZNF425 ZNF433 ZNF503 ZNF510 ZNF524 ZNF554 ZNF555 ZNF556 ZNF57 ZNF624 ZNF641 ZNF652 ZNF672 ZNF678 ZNF688 ZNF689 ZNF7 ZNF70 ZNF707 ZNF732 ZNF780A ZNF792 ZNF83 ZNF831 ZNF844 ZP1 ZPBP ZSCAN16 ZSCAN22 ZSWIM4 ZYX
Column: BLOODA_ADV-2026-019909-mmc2.xlsx-Table_S9-Unnamed_24

Genes (1528): A2M ABCA7 ABCB6 ABCC4 ABCC5 ABCF3 ABCG1 ABHD1 ABHD11 ACAD10 ACBD4 ACOD1 ACRBP ACSL1 ACSM4 ACSS1 ACTR3C ACY1 ADAM23 ADAM8 ADAMDEC1 ADAMTS1 ADAMTS3 ADAR ADARB1 ADCY3 ADGRE1 ADGRG1 ADGRG5 ADGRG6 ADGRL1 ADM ADRA2A ADRB1 AFDN AFG2A AGMAT AGO2 AGTRAP AHNAK AHSP AIF1 AK1 AK9 AKAP12 ALAS1 ALCAM ALOX12 ALOX12B ALOX5AP AMPD2 AMZ2 ANAPC13 ANAPC16 ANKLE1 ANKRD22 ANKRD24 ANKRD33 ANKRD45 ANKRD9 ANPEP ANTXR2 ANXA5 AOAH AP1M1 APBB1IP APEH APEX1 APLNR APOBEC3A APOBEC3B APOBEC3D APOC1 AQP10 AQP3 AQP6 ARF4 ARFGEF2 ARHGAP20 ARHGAP21 ARID3A ARL4C ARL5C ARRB1 ARRDC1 ART4 ART5 ASAP1 ASCL2 ASF1B ASIC4 ASL ATG4D ATP13A2 ATP2A2 ATP2A3 ATP2B4 ATP5F1D ATP5MC1 ATP9A AVP AZIN2 BAALC BACE2 BAHCC1 BAIAP2 BAIAP2L1 BBIP1 BCAT1 BCL2A1 BCL3 BCL6B BCL7B BCL9L BCR BHLHE40 BICRA BLK BLNK BMAL2 BMP2 BNIP1 BOLA3 BRAP BRD2 BRD3 BRD3OS BRF1 BTLA C11orf24 C15orf40 C19orf44 C1GALT1 C1orf115 C1orf74 C1orf87 C2orf68 C3orf80 C7orf25 C7orf57 C8orf82 CA1 CA2 CABIN1 CABP5 CACNA1D CACNA1H CACNG6 CAMP CAPN1 CAPN11 CARD10 CARD11 CARD19 CARD9 CARMIL1 CARNS1 CARS1 CASP1 CASP4 CASP7 CASS4 CASTOR1 CAT CAVIN2 CBFA2T3 CBX6 CBX8 CCDC102A CCDC112 CCDC171 CCDC181 CCDC187 CCDC43 CCDC88B CCDC91 CCL25 CCL3 CCL3L3 CCL4 CCL4L2 CCND1 CCNDBP1 CCR1 CCR2 CCR4 CCR5 CCR7 CCSAP CCT4 CCT6B CD101 CD163 CD177 CD1D CD248 CD27 CD28 CD300C CD300LB CD300LD CD300LF CD320 CD38 CD59 CD68 CD69 CD79B CD80 CD83 CD84 CD93 CDC42BPA CDC42BPB CDC42EP2 CDCA7L CDCA8 CDH1 CDH17 CDH2 CDH7 CDK17 CDK5 CDK5R1 CDK9 CEACAM21 CEACAM3 CEACAM4 CEBPA CEBPB CEBPE CEL CELA2A CEMIP CENPV CEP70 CEP97 CES1 CFAP45 CFAP58 CFAP97D1 CFD CHCHD6 CHD4 CHD6 CHD7 CHI3L1 CHIC2 CHID1 CHKA CHL1 CHMP4B CHPF2 CHRAC1 CHRNA6 CHST15 CHST2 CHURC1-FNTB CIART CIMAP3 CIMIP4 CIRBP CKS1B CLCN1 CLDN6 CLEC4A CLEC4C CLEC4G CLEC6A CLEC7A CLIC3 CLIP2 CLN8 CLNK CLP1 CLUL1 CMKLR1 CMTM5 CMTR1 CNKSR3 CNMD CNN3 CNNM1 CNOT3 CNR2 CNRIP1 COL16A1 COL18A1 COL24A1 COL5A1 COL6A5 COLGALT2 COMMD7 COPS7B CORO1A CPA3 CPLANE2 CPXM1 CRCP CREB3L3 CREB5 CRELD2 CSF1 CSF1R CSF3R CSGALNACT2 CSTA CSTF1 CTBP1 CTCFL CTDSP1 CTNND1 CTRB1 CTSG CTSL CTU2 CXADR CXCL14 CXCL3 CXCR4 CYB561 CYB5D1 CYB5R4 CYB5R5 CYGB CYP4F11 CYP4F12 CYP4F2 CYSLTR2 DCAF15 DCTD DDHD2 DDIT4 DDX39A DDX42 DENND1A DENND2D DENND4B DENND5A DEPP1 DERL3 DGAT1 DGKE DGKG DHCR24 DHDDS DHRS11 DHRS4 DIPK1B DIRAS1 DMRT2 DNAH1 DNAH17 DNAJB2 DNAJB8 DNAJC1 DNAJC27 DNASE1L3 DOCK1 DOLPP1 DPEP2 DPM2 DQX1 DRC1 DRC11L DRC7 DSG2 DTNBP1 DTYMK DUS3L DUSP16 DUSP2 DUSP28 DUSP5 DUSP6 DYNLT2B E2F1 ECE1 ECE2 ECHDC3 EDDM3B EDEM1 EEFSEC EFCAB12 EFNB2 EGFL7 EHBP1L1 EHD2 EIF3I ELK3 ELN ELOB ELOVL6 EMC10 EMC3 EMC6 EMID1 EMILIN2 EML1 EML5 ENDOD1 ENDOG ENKUR ENO4 ENOPH1 ENPP5 ENTPD5 ENTPD6 ENTPD7 ENTREP1 ENTREP2 EPB42 EPHA1 EPHB4 EPHX3 EPOR EPPK1 ERCC3 ERFE ESAM ESPNL ESYT2 ETS2 ETV3 EVL EXOC3L4 EXTL1 F13A1 F3 FAAP20 FAM111A FAM111B FAM171A1 FAM171B FAM216A FAM220A FAM3D FAM53A FAM76A FAM78A FAM89A FAS FAT4 FBLN2 FBRSL1 FBXO27 FBXW11 FCAMR FCER1A FCGR2A FCMR FCN1 FCRLA FECH FER FGD2 FGD4 FGF21 FGFR2 FGFR3 FHAD1 FHDC1 FHIP1A FIBP FKBP2 FKBP5 FKBPL FLI1 FLT1 FLT3 FMN1 FNBP1L FOLR3 FOSL2 FOXI2 FOXJ2 FOXK1 FOXO3 FOXP1 FPR1 FPR2 FRAT1 FRMPD1 FRRS1 FUOM FUT7 FXYD2 FYB1 FYCO1 FYTTD1 FZD5 FZD6 FZD7 GADD45G GALNS GALNT3 GAPT GAR1 GAREM2 GARIN2 GAS2L1 GBP4 GBP5 GCC1 GCSAM GDF10 GDF2 GFI1 GHRL GIMAP8 GIPC1 GLI3 GLIPR1 GMPR GNA11 GNB5 GNG12 GNLY GOLGA4 GORASP1 GP1BB GP9 GPAT3 GPBAR1 GPR146 GPR148 GPR155 GPR157 GPR158 GPR15LG GPR84 GPR87 GPR88 GPRIN3 GPSM1 GPT2 GRAMD2B GRAMD4 GRK1 GRPEL2 GSE1 GSG1 GSN GSTZ1 GTPBP2 GUCY1B1 GUCY2D GUK1 GYPB GYPC GZMA H1-10 H1-5 H2AZ2 H2BC26 H3-3B H6PD HAAO HACD4 HAL HARS2 HBP1 HBS1L HCAR2 HCAR3 HCK HCRTR1 HDAC7 HDDC3 HDHD3 HEMK2 HERC1 HES1 HGF HINT3 HK2 HLA-DOA HLA-DQB1 HLA-DRB5 HLF HLX HMBS HMHB1 HNRNPLL HOXB2 HOXB9 HP HPN HPSE HS3ST3B1 HSBP1 HSPB1 HTRA2 HYI IBA57 ICAM2 ICAM4 ICAM5 ID2 ID4 IER5 IFITM10 IFITM3 IFNA14 IFNGR2 IFNLR1 IFT52 IFT56 IFT81 IGF2R IGFLR1 IGLL1 IGSF6 IGSF9 IL10 IL10RB IL12RB1 IL12RB2 IL15 IL15RA IL18R1 IL18RAP IL1R2 IL1RAP IL21R IL2RA IL2RB IL40 IL6 IL7 ILF3 ILKAP ING4 INHBA INTS1 IQSEC1 IRF2BPL IRF8 IRGM ISCA1 ISCA2 ISG20 ISLR2 ISY1 ISYNA1 ITGA2B ITGAE ITGAL ITGAX ITGB1 ITLN1 ITPR2 IVNS1ABP IZUMO4 JAK2 JAK3 JAML JDP2 JMJD6 JSRP1 KAT2B KATNA1 KBTBD12 KBTBD13 KCNA2 KCNA5 KCNK1 KCNK5 KCNN3 KCNQ1 KCNRG KCTD11 KCTD12 KCTD15 KCTD17 KCTD20 KCTD7 KDF1 KHNYN KIF17 KIF7 KLF10 KLF11 KLF3 KLF7 KLHL14 KLHL20 KLHL33 KMT5B KPNA6 KRI1 KRT1 KRT3 KRT77 KRTAP10-6 KRTAP29-1 KRTAP5-10 KSR1 LAG3 LAMA1 LAMC3 LBHD1 LCE3A LCN15 LCN6 LENG9 LEP LFNG LGALS1 LGALS3 LGMN LILRA1 LILRA4 LILRA5 LILRB2 LILRB4 LIMA1 LIMD1 LIPN LLGL2 LMBR1 LMCD1 LMO2 LONRF1 LPAR5 LPO LRCH3 LRCH4 LRG1 LRIG1 LRP6 LRRC24 LRRC25 LRRC32 LRRC7 LRRFIP1 LSP1 LSR LST1 LTO1 LY6E LY75 LY86 LY9 LYVE1 LYZ LZTS1 LZTS3 MACC1 MACROH2A1 MAGI3 MAN2A2 MAP1LC3B2 MAP3K2 MAP3K6 MAP3K7CL MAP3K9 MAP9 MAPK8IP3 MAPKAPK3 MAPRE3 MARCKSL1 MARCO MCEMP1 MDGA1 MED24 MEF2A MEF2D MELTF MEPCE METTL27 METTL6 MEX3B MFAP4 MFF MFSD2B MGST1 MICOS10-NBL1 MILR1 MIMS2 MINK1 MINPP1 MISP3 MKNK2 MLC1 MLEC MLXIPL MLYCD MMP19 MMP23B MMP8 MN1 MNDA MOB1B MOSPD3 MPEG1 MPO MPPED2 MPST MRAP2 MRGPRE MRM1 MRPL38 MRPL55 MRPL58 MRPS23 MS4A1 MS4A14 MS4A15 MS4A3 MS4A6A MS4A8 MSANTD1 MSC MSRB3 MT1M MTCH1 MTG1 MTIF2 MTMR11 MTRF1L MTSS1 MTX1 MUL1 MX2 MYBPH MYCBP2 MYCN MYEOV MYG1 MYH10 MYH7 MYLK4 MYO1C MYO1F MYO1G MYO1H MYO5C MZB1 N4BP2 NABP2 NAGK NANOS1 NAPEPLD NAPRT NAT10 NBAS NBPF1 NBPF3 NBR1 NCAM2 NCF2 NCF4 NCLN NCOA4 NCOR2 NCR2 NDEL1 NDFIP1 NDUFA3 NDUFB9 NDUFS2 NDUFV3 NECTIN1 NECTIN2 NEDD9 NEFH NEGR1 NEK6 NEK8 NENF NFATC1 NFATC2 NFE2L3 NHERF1 NIBAN3 NID1 NKAIN1 NKD1 NKD2 NKG7 NKX2-3 NKX3-1 NLRP12 NLRP3 NOG NOTCH4 NPC1L1 NPC2 NPPC NPTX2 NQO1 NQO2 NR0B2 NR1H2 NR3C1 NRARP NRGN NRN1 NSRP1 NSUN5 NSUN7 NT5C2 NTMT1 NUBPL NUGGC NUMBL NUP160 NUP210L OAF OAT OCSTAMP OPRL1 OPTN OR10T2 OR10V1 OR2B11 OR2C3 OR6P1 OR6S1 OSM OTULINL OVCA2 OXER1 OXT P2RY1 PALD1 PALM3 PANK3 PAPOLB PAX5 PBXIP1 PCDH12 PCDH9 PCED1B PCK1 PDCD1LG2 PDE4C PDE6B PDE9A PDLIM1 PDP1 PDXK PDZD2 PDZD8 PEAR1 PECAM1 PELI3 PEMT PER3 PES1 PEX5 PFDN2 PGAP6 PHC1 PHF23 PHRF1 PHTF1 PHYHIP PIGV PIK3AP1 PIK3R1 PIK3R3 PIP5K1B PIP5KL1 PITHD1 PITPNA PKD1L3 PLAAT5 PLAC8 PLAU PLBD2 PLD1 PLD4 PLEK PLEKHF1 PLEKHG4B PLEKHG6 PLEKHG7 PLEKHO1 PLK2 PLPP4 PLPP7 PLPPR3 PLXNC1 PNLDC1 POGK POGLUT1 POLR2E POU2F2 PPAN PPCDC PPIA PPIL1 PPM1M PPOX PPP1R14B PPP1R14C PPP1R16B PPP1R7 PPP2CA PPP5C PRCD PRDM1 PRDM12 PRDM16 PRDM8 PRIM1 PRKCZ PRKD2 PRKG2 PRND PROC PRR5 PRSS57 PSAP PSEN2 PSMB9 PSME1 PSMG1 PTCRA PTGDS PTGER4 PTGS1 PTK2 PTMA PTPA PTPN4 PTPN6 PTPRF PTPRM PURA PURB PURG PWWP2A PXDC1 PXDN PYM1 QPCT QPRT QTMAN QTRT2 RAB11FIP1 RAB17 RAB18 RAB27B RAB3A RAB3IL1 RAB44 RAB4A RABAC1 RABGGTA RAC2 RAD54L RAE1 RALGDS RALGPS1 RANBP9 RAP1GAP RARA RASD1 RASGEF1B RASGRP2 RASIP1 RASSF8 RBL2 RBM38 RBM47 RBPMS2 RCCD1 RD3 RD3L REEP5 RELT REN REPIN1 RFPL2 RFTN1 RFX1 RFX8 RGS1 RHAG RHBDD2 RHBDD3 RHBG RHEBL1 RHO RHOQ RHOT1 RHPN1 RIC1 RIN2 RIPK4 RIPOR3 RNASE1 RNASE10 RNASE13 RNASE2 RNASE3 RNASE6 RNASEH2B RNF114 RNF123 RNF130 RNF145 RNF2 RNF215 RNF24 RNF7 RNF8 RNH1 RNPEPL1 RPF2 RPL10A RPL18A RPP21 RPS3A RREB1 RRM2 RRP1B RTN4 RTP4 RUNX3 RYR3 S100A11 S100A12 S100A8 S100A9 S100Z S1PR3 SAMD1 SAMHD1 SAP130 SAXO5 SAXO6 SBK3 SCAMP5 SCARB1 SCFD1 SCIMP SCMH1 SCNN1A SCRIB SCRT1 SCT SCYL1 SDE2 SDHAF3 SDSL SEC14L1 SEC14L2 SEC14L4 SELL SELPLG SEMA3C SEPTIN5 SERHL2 SERPINA1 SERPINB6 SETBP1 SFRP5 SFTPA1 SFXN3 SGCA SGIP1 SGMS2 SH2D3A SH2D3C SH3BGRL2 SH3GL3 SIGLEC10 SIGLEC12 SIGLEC15 SIGLEC8 SIGLEC9 SIRPB1 SIRPB2 SIX5 SKAP1 SKI SLAMF7 SLBP SLC12A7 SLC12A9 SLC14A1 SLC15A3 SLC16A11 SLC16A14 SLC16A6 SLC17A9 SLC18A2 SLC22A11 SLC22A16 SLC22A23 SLC22A31 SLC22A4 SLC25A15 SLC25A19 SLC25A33 SLC25A35 SLC25A39 SLC2A14 SLC2A3 SLC2A4 SLC31A1 SLC34A2 SLC37A1 SLC38A8 SLC39A10 SLC39A3 SLC39A4 SLC41A1 SLC45A4 SLC4A1 SLC5A2 SLC67A1 SLC6A2 SLC75A1 SLC9A1 SLCO3A1 SLCO4A1 SMAD1 SMAD7 SMARCD2 SMIM1 SMIM35 SMOX SMPD1 SMYD5 SNAI1 SNAI2 SNAPC2 SNRNP200 SNX11 SNX21 SNX22 SNX25 SORBS1 SOX1 SOX12 SPATA2L SPATC1L SPATS1 SPDYC SPECC1 SPINK2 SPNS3 SPOCK1 SPOCK2 SPON1 SPR SPRED2 SPTB SPTBN4 SQSTM1 SRD5A3 SREBF2 SRR SRSF10 SRXN1 SS18L1 SSBP4 SSH3 SSPN SSTR3 ST6GAL2 ST6GALNAC1 ST6GALNAC4 STARD13 STAT5B STC1 STEAP3 STK17B STKLD1 STOM STOX2 STRBP STX12 STX1A STX3 STX7 SUCLG2 SUCNR1 SUSD3 SVIL SWAP70 SYCN SYDE2 SYNDIG1 SYNGR1 SYNJ2 SYT5 TADA2B TAF1B TAL1 TAMALIN TANK TAPBP TAS2R39 TASOR2 TBATA TBC1D1 TBC1D10A TBCEL TBKBP1 TCF15 TCF7L2 TDRD10 TEKT1 TENT5B TERT TFB1M TFR2 TGOLN2 TGS1 THBD THEMIS2 THOC6 TIFAB TIGD5 TIMM10 TINAGL1 TLCD5 TLE2 TLE3 TLE5 TLL1 TLR4 TLR6 TLR9 TMC4 TMC6 TMC8 TMCO2 TMEM108 TMEM131L TMEM144 TMEM150A TMEM163 TMEM18 TMEM183A TMEM200A TMEM200B TMEM248 TMEM273 TMEM51 TMEM71 TMEM72 TMEM79 TMOD1 TMPRSS13 TMPRSS3 TNFAIP3 TNFRSF13C TNFRSF14 TNFRSF18 TNFRSF1B TNFRSF4 TNFSF10 TNFSF11 TNFSF13 TNFSF15 TNFSF8 TNFSF9 TNIP1 TNRC6C TOPORS TP53BP2 TP53RK TP53TG5 TRAF3IP2 TRAF5 TRAPPC10 TREM1 TREML2 TREML4 TRIB2 TRIM14 TRIM15 TRIM39-RPP21 TRIM58 TRIM63 TRIM67 TRMO TRMT112 TRPV2 TSEN2 TSEN34 TSGA13 TSHZ3 TSPAN18 TSPAN3 TSPO TSPOAP1 TTC28 TTL TTLL10 TTLL11 TTLL7 TTYH2 TUBB1 TUBB2A TUBB6 TXLNB TYK2 TYMP TYW1 UBASH3A UBC UBE2E2 UBE2Q1 UBTF UBXN10 UBXN4 UCHL1 UCN2 UCP3 UGGT1 ULK3 UMODL1 UNC13A UNC45A UNC5C UNK UPF2 USF1 USF2 USP12 USP21 USP6NL UVRAG VAV2 VAV3 VEGFA VIM VIPR2 VMAC VNN2 VPREB1 VPS37D VSIR VSTM1 VSTM5 VWCE VWF WASF3 WDFY4 WDR48 WDR49 WEE1 WFDC10A WFS1 WHAMM WIZ WNK1 WNT10B WNT7A WNT7B XAF1 XBP1 XPA XPNPEP3 YARS1 YES1 YOD1 YPEL4 YWHAZ YY1 ZBP1 ZBTB16 ZBTB2 ZBTB21 ZBTB42 ZBTB7A ZBTB7B ZC3H6 ZDHHC20 ZEB1 ZFAND4 ZFP36L1 ZFP90 ZHX2 ZMIZ1 ZMYM5 ZNF101 ZNF141 ZNF165 ZNF175 ZNF195 ZNF207 ZNF217 ZNF239 ZNF287 ZNF316 ZNF322 ZNF366 ZNF414 ZNF425 ZNF433 ZNF503 ZNF510 ZNF524 ZNF554 ZNF555 ZNF556 ZNF57 ZNF624 ZNF641 ZNF652 ZNF672 ZNF678 ZNF688 ZNF689 ZNF7 ZNF70 ZNF707 ZNF732 ZNF780A ZNF792 ZNF83 ZNF831 ZNF844 ZP1 ZPBP ZSCAN16 ZSCAN22 ZSWIM4 ZYX
Column: BLOODA_ADV-2026-019909-mmc2.xlsx-Table_S9-Unnamed_26

Genes (13): CD14 CD19 CD2 CD34 CD38 FCGR3B GYPA ITGA2B NCAM1 NCR1 PTPRC TFRC THY1
Column: BLOODA_ADV-2026-019909-mmc2.xlsx-Table_S11-Table_S11_List_of_antibodies_used

Paper: PMC13682376 (part 3 of 3)
